Gene lists read by software from the paper's tables and supplementary files (Rummagene). Names were converted to human gene symbols, whatever the organism studied; row order is not kept.

Genes (96): TMEM132B, DHX37, TMEM120B, RAD9B, OGFOD2, PITPNM2, ANAPC5, DNAH10, TAOK3, RFC5, CFAP251, PSMD9, SBNO1, WSB2, MLXIP, ORAI1, PRKAB1, NOS1, CIT, BRAP, TMEM233, SNRNP35, EIF2B1, TCTN2, TMED2, CAMKK2, TESC, RHOF, FBXW8, PHETA1, MPHOSPH9, HIP1R, GPN3, ACAD10, ZCCHC8, RILPL1, TCTN1, PPP1CC, ABCB9, ATP2A2, P2RX4, KNTC1, DENR, DDX55, CUX2, SRRM4, SH2B3, MYL2, VPS29, VSIG10, P2RX7, ARPC3, IFT81, UBC, DIABLO, BCL7A, SUDS3, RILPL2, KMT5A, ATP6V0A2, RNFT2, HRK, MED13L, GTF2H3, CDK2AP1, SCARB1, B3GNT4, BRI3BP, VPS33A, PPTC7, VPS37B, ARL6IP4, SETD1B, RNF34, CLIP1, CCDC92, ZNF664, MORN3, CCDC63, NCOR2, CCDC60, LRRC43, ANAPC7, ATXN2, HSPB8, AACS, CCDC62, HVCN1, HPD, RSRC2, KDM2B, PEBP1, FAM216A, FBXO21, HCAR1, KSR2
Column: Table_9.xlsx-Table_S9-Unnamed_2
Caption: detected as putatively selected by “local ancestry” analysis, contain 148 and 70 genes, respectively (**Table S9**)  Gene content of the region on OAR17 detected as putatively selected by “local ancestry” analysis. N., sequential numbers. Gene ID, gene symbol  Click here for additional data file

Genes (24): GALNT1, YTHDF3, CZIB, RALY, SERPINB11, SEC23A, FEM1C, RXFP2, CEP57L1, FUT6, E2F8, STRN3, EIF2S2, MACC1, ZKSCAN8, ZNF28, RP1, DEFB114, ITPRIP, SLITRK5, CELF2, KIF5A, MIF4GD, CALU
Column: Table_13.xlsx-gene_network_analysis-Unnamed_1
Caption: located in the putatively selected regions mentioned above are presented in Figure 1 and **Table S13**  Results of the gene network analysis. In italics, interactions between genes detected as putatively selected using the same approach (either LAMP or FST-outlier). In bold, interactions between genes detected as putatively selected using different approaches  Click here for additional data file

Genes (17): RXFP2, SEC23A, FEM1C, RP1, NFKBIA, LEMD3, EIF2S2, CALU, RALY, KIF5A, SERPINB11, MSRB3, SLITRK5, TMEM132B, GALNT1, PAX9, STRN3
Column: Table_13.xlsx-gene_network_analysis-Unnamed_2

Paper: PMC6824410
